Paper: PMC12098973
Source: Rummagene, which extracts columns of genes from supplementary tables. Genes are given as human symbols even where the study used another organism, and not in the table's order.

Column: 41467_2025_59788_MOESM1_ESM.pdf-9-Marker; 41467_2025_59788_MOESM1_ESM.pdf-13-Marker; 41467_2025_59788_MOESM1_ESM.pdf-15-Marker; 41467_2025_59788_MOESM1_ESM.pdf-17-Marker
Genes (6): AR EGFR ERBB2 KRT14 KRT19 PTPRC

Column: 41467_2025_59788_MOESM1_ESM.pdf-20-Marker
Genes (5): AR EGFR KRT14 KRT19 PTPRC
